Source: Rummagene, which extracts columns of genes from supplementary tables. Genes are given as human symbols even where the study used another organism, and not in the table's order.

Genes (11): C6orf120 DLL1 DYNLT2 ERMARD FAM120B PDCD2 PHF10 PSMB1 TBP THBS2 WDR27
Column: ADVS-8-2001978-s004.xlsx-CNV-dels-6q27
Caption: q < 0.25 revealed 14 focal amplifications and 28 focal deletions (Figure S2, Table **S4**)  Supporting Table 4  Click here for additional data file

Genes (166): AKAP11 ALG11 ALG5 ALOX5AP AMER2 ARL11 ATP12A ATP7B ATP8A2 B3GLCT BRCA2 C1QTNF9 C1QTNF9B CAB39L CBY2 CCDC122 CCDC169 CCDC169-SOHLH2 CCDC70 CCNA1 CDADC1 CDK8 CDX2 CKAP2 CNMD COG3 COG6 CPAP CPB2 CSNK1A1L CYSLTR2 DCLK1 DGKH DHRS12 DLEU7 DNAJC15 EBPL ELF1 ENOX1 EPSTI1 ERICH6B ESD EXOSC8 FAM124A FAM216B FGF9 FLT1 FLT3 FNDC3A FOXO1 FREM2 FRY GPALPP1 GPR12 GSX1 GTF2F2 GTF3A HMGB1 HNRNPA1L2 HSPH1 HTR2A INTS6 ITM2B KATNAL1 KBTBD6 KBTBD7 KCNRG KCTD4 KL KPNA3 LACC1 LCP1 LHFPL6 LNX2 LPAR6 LRCH1 MAB21L1 MED4 MEDAG MIPEP MLNR MRPS31 MTIF3 MTMR6 MTRF1 MTUS2 N4BP2L1 N4BP2L2 NAA16 NBEA NEK3 NEK5 NHLRC3 NUDT15 NUFIP1 NUP58 OLFM4 PABPC3 PAN3 PARP4 PCDH8 PDS5B PDX1 PHF11 POLR1D POMP POSTN PROSER1 RASL11A RB1 RCBTB1 RCBTB2 RFC3 RFXAP RGCC RNASEH2B RNF17 RNF6 RPL21 RUBCNL RXFP2 SACS SERP2 SERPINE3 SERTM1 SETDB2 SGCG SHISA2 SIAH3 SLC25A15 SLC25A30 SLC46A3 SLC7A1 SMAD9 SOHLH2 SPART SPATA13 SPRYD7 STARD13 STOML3 SUCLA2 SUGT1 SUPT20H TEX26 THSD1 TMEM272 TNFRSF19 TNFSF11 TPT1 TRIM13 TRPC4 TSC22D1 TTL UBL3 UFM1 URAD USP12 USPL1 UTP14C VPS36 VWA8 WASF3 WBP4 WDFY2 ZAR1L ZC3H13
Column: ADVS-8-2001978-s004.xlsx-CNV-dels-13q13_1
Caption: q < 0.25 revealed 14 focal amplifications and 28 focal deletions (Figure S2, Table **S4**)  Supporting Table 4  Click here for additional data file

Genes (6): PSG1 PSG11 PSG2 PSG6 PSG7 PSG8
Column: ADVS-8-2001978-s004.xlsx-CNV-dels-19q13_31
Caption: q < 0.25 revealed 14 focal amplifications and 28 focal deletions (Figure S2, Table **S4**)  Supporting Table 4  Click here for additional data file

Genes (10): EBLN2 EIF4E3 FOXP1 GPR27 GXYLT2 PDZRN3 PPP4R2 PROK2 RYBP SHQ1
Column: ADVS-8-2001978-s004.xlsx-CNV-dels-3p13
Caption: q < 0.25 revealed 14 focal amplifications and 28 focal deletions (Figure S2, Table **S4**)  Supporting Table 4  Click here for additional data file

Genes (11): OR11H12 OR11H2 OR4K1 OR4K15 OR4K2 OR4K5 OR4M1 OR4N2 OR4Q3 POTEG POTEM
Column: ADVS-8-2001978-s004.xlsx-CNV-dels-14q11_2
Caption: q < 0.25 revealed 14 focal amplifications and 28 focal deletions (Figure S2, Table **S4**)  Supporting Table 4  Click here for additional data file

Genes (701): ABLIM3 ACOT12 ACSL6 ACTBL2 ADAM19 ADAMTS19 ADAMTS2 ADAMTS6 ADGRV1 ADRA1B ADRB2 AFAP1L1 AFF4 AGGF1 ALDH7A1 ANKHD1 ANKHD1-EIF4EBP3 ANKRA2 ANKRD31 ANKRD34B ANKRD55 ANXA6 AP3B1 AP3S1 APBB3 APC ARAP3 ARB2A ARHGAP26 ARHGEF28 ARHGEF37 ARL10 ARL15 ARRDC3 ARSB ARSI ARSK ATG10 ATG12 ATOX1 ATP10B ATP6V0E1 B4GALT7 BDP1 BHMT BHMT2 BNIP1 BOD1 BRD8 BTF3 BTNL3 BTNL8 BTNL9 C1QTNF2 C5orf15 C5orf24 C5orf46 C5orf47 C5orf52 C5orf58 C5orf63 CAMK2A CAMK4 CAMLG CANX CARTPT CAST CATSPER3 CBY3 CCDC112 CCDC125 CCDC69 CCNB1 CCNG1 CCNH CCNI2 CCNJL CCNO CD14 CD180 CD74 CDC20B CDC23 CDC25C CDC42SE2 CDHR2 CDK7 CDKL3 CDO1 CDX1 CENPH CENPK CEP120 CERT1 CETN3 CHD1 CHSY3 CKMT2 CLINT1 CLK4 CLTB CMYA5 CNOT6 CNOT8 COL23A1 COMMD10 COX7C CPEB4 CPLX2 CREBRF CRHBP CSF1R CSF2 CSNK1A1 CSNK1G3 CTNNA1 CTXN3 CWC27 CXCL14 CXXC5 CYFIP2 CYSTM1 DBN1 DCANP1 DCP2 DCTN4 DDX4 DDX41 DDX46 DELE1 DEPDC1B DHFR DHX29 DIAPH1 DIMT1 DMGDH DMXL1 DNAJC18 DND1 DOCK2 DOK3 DPYSL3 DRD1 DTWD2 DUSP1 EBF1 ECSCR EDIL3 EFCAB9 EFNA5 EGR1 EIF4E1B EIF4EBP3 ELL2 ELOVL7 EMB ENC1 EPB41L4A ERAP1 ERAP2 ERBIN ERCC8 ERGIC1 ESM1 ETF1 F12 F2R F2RL1 F2RL2 FABP6 FAF2 FAM114A2 FAM13B FAM151B FAM153A FAM169A FAM170A FAM174A FAM193B FAM53C FAM81B FAT2 FAXDC2 FBLL1 FBN2 FBXL17 FBXO38 FBXW11 FCHO2 FCHSD1 FEM1C FER FGF1 FGF18 FGFR4 FLT4 FNDC9 FNIP1 FOXD1 FOXI1 FST FSTL4 FTMT G3BP1 GABRA1 GABRA6 GABRB2 GABRG2 GABRP GALNT10 GAPT GARIN3 GCNT4 GDF9 GEMIN5 GFM2 GFPT2 GFRA3 GIN1 GLRA1 GLRX GM2A GMCL2 GNPDA1 GPBP1 GPR150 GPR151 GPRIN1 GPX3 GPX8 GRAMD2B GRIA1 GRK6 GRM6 GRPEL2 GRXCR2 GTF2H2 GTF2H2C GTF2H2C_2 GZMA GZMK HAND1 HAPLN1 HARS1 HARS2 HAVCR1 HAVCR2 HBEGF HCN1 HDAC3 HEXB HIGD2A HINT1 HK3 HMGCR HMGXB3 HMHB1 HMMR HNRNPA0 HNRNPAB HNRNPH1 HOMER1 HRH2 HSD17B4 HSPA4 HSPA9 HSPB3 HTR1A HTR4 IGIP IK IL12B IL13 IL17B IL3 IL31RA IL4 IL5 IL6ST IL9 INSYN2B IPO11 IQGAP2 IRF1 IRGM ISL1 ISOC1 ITGA1 ITGA2 ITK JADE2 JAKMIP2 JMY KCNIP1 KCNMB1 KCNN2 KCTD16 KDM3B KGD4 KIAA0825 KIAA1191 KIF20A KIF2A KIF3A KIF4B KLHL3 LARP1 LARS1 LCP2 LEAP2 LECT2 LHFPL2 LIX1 LMAN2 LMNB1 LNPEP LOX LRRC70 LRRTM2 LSM11 LTC4S LVRN LYRM7 LYSMD3 MACIR MACROH2A1 MAML1 MAN2A1 MAP1B MAP3K1 MAPK9 MARVELD2 MAST4 MAT2B MATR3 MBLAC2 MCC MCCC2 MCIDAS MCTP1 MED7 MEF2C MEGF10 MFAP3 MGAT1 MGAT4B MIER3 MOCS2 MRNIP MRPL22 MRPS27 MRPS30 MSH3 MSX2 MTREX MTX3 MXD3 MYOT MYOZ3 MZB1 N4BP3 NAIP NDFIP1 NDST1 NDUFA2 NDUFAF2 NDUFS4 NEURL1B NEUROG1 NHP2 NIPAL4 NKX2-5 NLN NME5 NMUR2 NOP16 NPM1 NR2F1 NR3C1 NREP NRG2 NSA2 NSD1 NSG2 NUDCD2 NUDT12 OCLN OR2V2 OR2Y1 OR4F16 OR4F29 OR4F3 OTP P4HA2 PAIP2 PAM PANK3 PARP8 PCBD2 PCDH1 PCDH12 PCDHA1 PCDHA10 PCDHA11 PCDHA12 PCDHA13 PCDHA2 PCDHA3 PCDHA4 PCDHA5 PCDHA6 PCDHA7 PCDHA8 PCDHA9 PCDHAC1 PCDHAC2 PCDHB1 PCDHB10 PCDHB11 PCDHB12 PCDHB13 PCDHB14 PCDHB15 PCDHB16 PCDHB2 PCDHB3 PCDHB4 PCDHB5 PCDHB6 PCDHB7 PCDHB8 PCDHB9 PCDHGA1 PCDHGA10 PCDHGA11 PCDHGA12 PCDHGA2 PCDHGA3 PCDHGA4 PCDHGA5 PCDHGA6 PCDHGA7 PCDHGA8 PCDHGA9 PCDHGB1 PCDHGB2 PCDHGB3 PCDHGB4 PCDHGB5 PCDHGB6 PCDHGB7 PCDHGC3 PCDHGC4 PCDHGC5 PCSK1 PCYOX1L PDE4D PDE6A PDE8B PDGFRB PDLIM4 PDLIM7 PELO PFDN1 PFN3 PGGT1B PHAX PHYKPL PIK3R1 PITX1 PJA2 PKD2L2 PLAC8L1 PLK2 PLPP1 POC5 POLK POLR3G POU4F3 POU5F2 PPARGC1B PPIC PPIP5K2 PPP1R2B PPP2CA PPP2R2B PPWD1 PRDM6 PRELID1 PRELID2 PROB1 PROP1 PRR16 PRR7 PRRC1 PSD2 PTCD2 PTTG1 PURA PWWP2A RAB24 RAB3C RACK1 RAD17 RAD50 RANBP17 RAPGEF6 RARS1 RASA1 RASGEF1C RASGRF2 RBM22 RBM27 REEP2 REEP5 RELL2 RFESD RGMB RGS14 RGS7BP RHOBTB3 RIOK2 RMND5B RNF130 RNF14 RNF145 RNF180 RNF44 RPL26L1 RPS14 RPS23 RUFY1 S100Z SAP30L SAR1B SCAMP1 SCGB3A1 SCGB3A2 SEC24A SEMA6A SERF1A SERF1B SERINC5 SETD9 SFXN1 SGCD SGTB SH3PXD2B SH3RF2 SH3TC2 SHISAL2B SHROOM1 SIL1 SIMC1 SKIC3 SKP1 SLC12A2 SLC22A4 SLC22A5 SLC23A1 SLC25A2 SLC25A46 SLC25A48 SLC26A2 SLC27A6 SLC30A5 SLC34A1 SLC35A4 SLC36A1 SLC36A2 SLC36A3 SLC38A9 SLC4A9 SLC6A7 SLCO4C1 SLCO6A1 SLF1 SLIT3 SLU7 SMAD5 SMIM15 SMIM3 SMN1 SMN2 SNCAIP SNCB SNX18 SNX2 SNX24 SOWAHA SOX30 SPARC SPATA24 SPATA9 SPDL1 SPINK1 SPINK13 SPINK14 SPINK5 SPINK6 SPINK7 SPINK9 SPMIP10 SPOCK1 SPRY4 SPZ1 SQSTM1 SRA1 SREK1 SREK1IP1 SRFBP1 SRP19 SSBP2 ST8SIA4 STARD4 STC2 STING1 STK10 STK32A SV2C SYNPO TAF7 TAF9 TBC1D9B TBCA TCERG1 TCF7 TCOF1 TENM2 TENT2 TGFBI THBS4 THG1L THOC3 TICAM2 TIFAB TIGD6 TIMD4 TLX3 TMCO6 TMED7 TMED7-TICAM2 TMED9 TMEM161B TMEM167A TMEM171 TMEM174 TMEM232 TNFAIP8 TNIP1 TNPO1 TRAPPC13 TRIM23 TRIM36 TRIM41 TRIM52 TRIM7 TRPC7 TSLP TSPAN17 TSSK1B TTC1 TXNDC15 UBE2B UBE2D2 UBLCP1 UBTD2 UIMC1 UNC5A UQCRQ UTP15 VCAN VDAC1 WDR36 WDR41 WDR55 WNT8A WWC1 XRCC4 XTBD1 YIPF5 YTHDC2 ZBED3 ZBED8 ZCCHC10 ZCCHC9 ZFP2 ZFP62 ZFYVE16 ZMAT2 ZNF300 ZNF346 ZNF354A ZNF354B ZNF354C ZNF366 ZNF454 ZNF474 ZNF608 ZNF879 ZSWIM6
Column: ADVS-8-2001978-s004.xlsx-CNV-dels-5q15
Caption: q < 0.25 revealed 14 focal amplifications and 28 focal deletions (Figure S2, Table **S4**)  Supporting Table 4  Click here for additional data file

Genes (315): AADACL3 AADACL4 ACOT7 ACTL8 AGMAT AGTRAP AHDC1 AKR7A2 AKR7A3 AKR7L ALDH4A1 ALPL ANGPTL7 ARHGEF10L ARHGEF19 ARID1A ASAP3 ATP13A2 ATP5IF1 AUNIP C1QA C1QB C1QC CA6 CAMK2N1 CAMTA1 CAPZB CASP9 CASZ1 CATSPER4 CD164L2 CD52 CDA CDC42 CELA2A CELA2B CELA3A CELA3B CENPS-CORT CEP85 CFAP107 CHD5 CIROZ CLCN6 CLCNKA CLCNKB CLIC4 CLSTN1 CNKSR1 CNR2 CORT CPLANE2 CROCC CRYBG2 CTNNBIP1 CTRC DDI2 DDOST DFFA DHDDS DHRS3 DISP3 DNAJC11 DNAJC16 DNAJC8 DRAXIN E2F2 ECE1 EFHD2 EIF4G3 ELOA EMC1 ENO1 EPB41 EPHA2 EPHA8 EPHB2 ERRFI1 ESPN EXOSC10 EXTL1 EYA3 FAM110D FAM131C FAM43B FAM76A FBLIM1 FBXO2 FBXO42 FBXO44 FBXO6 FCN3 FGR FHAD1 FUCA1 GALE GMEB1 GPATCH3 GPN2 GPR153 GPR157 GPR3 GRHL3 H6PD HES2 HES3 HMGCL HMGN2 HNRNPCL1 HNRNPR HP1BP3 HSPB7 HSPG2 HTR1D HTR6 ICMT ID3 IFFO2 IFI6 IFNLR1 IGSF21 IL22RA1 KAZN KCNAB2 KDF1 KDM1A KIAA2013 KIF17 KIF1B KLHDC7A KLHL21 LDLRAD2 LDLRAP1 LIN28A LRRC38 LUZP1 LYPLA2 LZIC MACO1 MAD2L2 MAN1C1 MAP3K6 MASP2 MECR MED18 MFAP2 MFN2 MICOS10 MICOS10-NBL1 MIIP MRTO4 MTFR1L MTHFR MTOR MUL1 MYOM3 NBL1 NBPF1 NBPF3 NCMAP NECAP2 NIPAL3 NMNAT1 NOL9 NPHP4 NPPA NPPB NR0B2 NUDC OPRD1 OTUD3 PADI1 PADI2 PADI3 PADI4 PADI6 PAFAH2 PAQR7 PARK7 PAX7 PDIK1L PDPN PER3 PEX14 PGD PHACTR4 PHF13 PIGV PIK3CD PINK1 PITHD1 PLA2G2A PLA2G2C PLA2G2D PLA2G2E PLA2G2F PLA2G5 PLEKHG5 PLEKHM2 PLOD1 PNRC2 PPP1R8 PRAMEF1 PRAMEF10 PRAMEF11 PRAMEF12 PRAMEF13 PRAMEF14 PRAMEF15 PRAMEF17 PRAMEF18 PRAMEF19 PRAMEF2 PRAMEF20 PRAMEF22 PRAMEF4 PRAMEF5 PRAMEF6 PRAMEF7 PRAMEF8 PRAMEF9 PRDM2 PTAFR PTPRU RAB42 RAP1GAP RBP7 RCAN3 RCC1 RCC2 RERE RHCE RHD RNF186 RNF207 RPA2 RPL11 RPL22 RPS6KA1 RSRP1 RUNX3 SDHB SELENON SESN2 SFN SH2D5 SH3BGRL3 SLC25A33 SLC25A34 SLC2A5 SLC2A7 SLC30A2 SLC45A1 SLC66A1 SLC9A1 SMPDL3B SPATA21 SPEN SPSB1 SRARP SRM SRRM1 SRSF10 SRSF4 STMN1 STPG1 STX12 SYF2 SYTL1 SZRD1 TAF12 TARDBP TAS1R1 TAS1R2 TCEA3 TENT5B THAP3 THEMIS2 TMCO4 TMEM200B TMEM201 TMEM222 TMEM50A TMEM51 TMEM82 TNFRSF1B TNFRSF25 TNFRSF8 TNFRSF9 TRIM63 TRNAU1AP TRNP1 UBE4B UBIAD1 UBR4 UBXN10 UBXN11 UQCRHL USP48 UTS2 VAMP3 VPS13D VWA5B1 WASF2 WDTC1 WNT4 XKR8 YTHDF2 ZBTB17 ZBTB40 ZBTB48 ZDHHC18 ZNF436 ZNF593 ZNF683
Column: ADVS-8-2001978-s004.xlsx-CNV-dels-1p36_21
Caption: q < 0.25 revealed 14 focal amplifications and 28 focal deletions (Figure S2, Table **S4**)  Supporting Table 4  Click here for additional data file

Genes (9): EEF1D GFUS GSDMD MAFA MROH6 NAPRT PYCR3 TIGD5 ZC3H3
Column: ADVS-8-2001978-s004.xlsx-CNV-dels-8q24_3
Caption: q < 0.25 revealed 14 focal amplifications and 28 focal deletions (Figure S2, Table **S4**)  Supporting Table 4  Click here for additional data file

Genes (23): CRAMP1 EME2 FAHD1 GFER HAGH HS3ST6 IGFALS MAPK8IP3 MEIOB MRPS34 MSRB1 NDUFB10 NME3 NOXO1 NPW NUBP2 RNF151 RPL3L RPS2 SPSB3 SYNGR3 TBL3 ZNF598
Column: ADVS-8-2001978-s004.xlsx-CNV-dels-16p13_3
Caption: q < 0.25 revealed 14 focal amplifications and 28 focal deletions (Figure S2, Table **S4**)  Supporting Table 4  Click here for additional data file

Genes (37): ACSF3 ANKRD11 APRT BANP C16orf95 CA5A CBFA2T3 CDH15 CDT1 CPNE7 CTU2 CYBA FBXO31 FOXC2 FOXF1 FOXL1 GALNS IL17C JPH3 KLHDC4 MAP1LC3B MTHFSD MVD PABPN1L PIEZO1 RNF166 RPL13 SLC22A31 SLC7A5 SNAI3 SPG7 TRAPPC2L ZC3H18 ZCCHC14 ZFPM1 ZNF469 ZNF778
Column: ADVS-8-2001978-s004.xlsx-CNV-dels-16q24_3
Caption: q < 0.25 revealed 14 focal amplifications and 28 focal deletions (Figure S2, Table **S4**)  Supporting Table 4  Click here for additional data file

Genes (1181): AAK1 AAMP ABCA12 ABCB11 ABCB6 ABCG5 ABCG8 ABHD1 ABI2 ACADL ACKR3 ACMSD ACOXL ACP1 ACSL3 ACTG2 ACTR1B ACTR2 ACTR3 ACVR1 ACVR1C ACVR2A ACYP2 ADAM17 ADAM23 ADCY3 ADD2 ADGRF3 ADI1 ADRA2B AFF3 AFTPH AGAP1 AGBL5 AGFG1 AGPS AGXT AKAP19 ALK ALKAL2 ALLC ALMS1 ALPG ALPI ALPP ALS2 AMER3 AMMECR1L ANAPC1 ANKAR ANKMY1 ANKRD23 ANKRD30BL ANKRD36 ANKRD36B ANKRD39 ANKRD44 ANKRD53 ANKZF1 ANO7 ANTXR1 ANXA4 AOX1 AP1S3 APLF APOB AQP12A AQP12B ARHGAP15 ARHGAP25 ARHGEF33 ARHGEF4 ARID5A ARL4C ARL5A ARL6IP6 ARMC9 ARPC2 ASAP2 ASB1 ASB18 ASB3 ASIC4 ASNSD1 ASPRV1 ASTL ASXL2 ATAD2B ATF2 ATG16L1 ATG4B ATG9A ATIC ATL2 ATOH8 ATP5MC3 ATP6V1B1 ATP6V1C2 ATP6V1E2 ATRAID AUP1 B3GALT1 B3GNT2 B3GNT7 BABAM2 BARD1 BAZ2B BBS5 BCL11A BCL2L11 BCS1L BIN1 BIRC6 BMP10 BMPR2 BOK BOLA3 BOLL BUB1 BZW1 C1D C1QL2 C2orf15 C2orf42 C2orf66 C2orf68 C2orf69 C2orf72 C2orf76 C2orf78 C2orf80 C2orf81 CAB39 CACNB4 CAD CALCRL CALM2 CAMKMT CAPG CAPN10 CAPN13 CAPN14 CARF CASP10 CASP8 CATIP CATSPERT CAVIN2 CCDC121 CCDC138 CCDC141 CCDC142 CCDC148 CCDC150 CCDC74A CCDC74B CCDC85A CCDC88A CCDC93 CCL20 CCNT2 CCNYL1 CCT4 CCT7 CD207 CD28 CD302 CD8A CD8B CDC42EP3 CDCA7 CDK15 CDK5R2 CDKL4 CEBPZ CENPA CENPO CEP68 CERKL CERS6 CFAP210 CFAP221 CFAP36 CFAP65 CFC1 CFC1B CFLAR CGREF1 CHAC2 CHCHD5 CHMP3 CHN1 CHPF CHRNA1 CHRND CHRNG CHST10 CIAO1 CIB4 CIMIP2C CIMIP5 CIMIP6 CIRSR CKAP2L CLASP1 CLEC4F CLHC1 CLIP4 CLK1 CMKLR2 CMPK2 CNGA3 CNNM3 CNNM4 CNOT11 CNOT9 CNPPD1 CNRIP1 CNTNAP5 COA5 COBLL1 COL3A1 COL4A3 COL4A4 COL5A2 COL6A3 COLEC11 COMMD1 COPS7B COPS8 COPS9 COQ10B COX5B COX7A2L CPO CPS1 CPSF3 CRACDL CREB1 CREG2 CRIM1 CRIPT CRYBA2 CRYGA CRYGB CRYGC CRYGD CSRNP3 CTDSP1 CTLA4 CTNNA2 CUL3 CWC22 CXCR1 CXCR2 CXCR4 CYBRD1 CYP1B1 CYP20A1 CYP26B1 CYP27A1 CYP27C1 CYRIA CYS1 CYTIP D2HGDH DAPL1 DARS1 DAW1 DBI DCAF17 DCTN1 DDX1 DDX18 DEMA1 DES DGKD DGUOK DHRS9 DHX57 DIS3L2 DLX1 DLX2 DNAAF10 DNAH6 DNAH7 DNAJB2 DNAJC10 DNAJC27 DNAJC5G DNER DNMT3A DNPEP DOCK10 DOK1 DPP10 DPP4 DPY30 DPYSL5 DQX1 DRC1 DRC11 DTNB DTYMK DUSP11 DUSP19 DUSP2 DUSP28 DYNC1I2 DYNC2LI1 DYSF DYTN E2F6 ECEL1 ECRG4 EDAR EEF1B2 EFEMP1 EFHD1 EFR3B EGR4 EHBP1 EHD3 EIF2AK2 EIF2AK3 EIF2B4 EIF4E2 EIF5B EIPR1 ELMOD3 EMILIN1 EML4 EML6 EMX1 EN1 EPAS1 EPB41L5 EPC2 EPCAM EPHA4 ERBB4 ERCC3 ERLEC1 ERMN ESPNL ETAA1 EVA1A EVX2 EXOC6B FABP1 FAHD2A FAHD2B FAM110C FAM117B FAM124B FAM161A FAM168B FAM171B FAM178B FAM228A FANCL FAP FARP2 FARSB FASTKD1 FASTKD2 FBLN7 FBXO11 FBXO36 FBXO41 FBXO48 FER1L5 FEV FEZ2 FHL2 FIGLA FIGN FKBP1B FKBP7 FLACC1 FMNL2 FN1 FNDC4 FOSL2 FOXD4L1 FOXI3 FOXN2 FRZB FSHR FSIP2 FTCDNL1 FZD5 FZD7 G6PC2 GAD1 GAL3ST2 GALM GALNT13 GALNT14 GALNT3 GALNT5 GAREM2 GBX2 GCA GCC2 GCFC2 GCG GCKR GDF7 GEMIN6 GEN1 GFPT1 GGCX GIGYF2 GKN1 GKN2 GLB1L GLI2 GLS GMCL1 GMPPA GNLY GORASP2 GPAT2 GPATCH11 GPBAR1 GPC1 GPD2 GPN1 GPR148 GPR155 GPR17 GPR35 GPR39 GPR45 GPR55 GPR75 GPR75-ASB3 GRB14 GREB1 GRHL1 GTF2A1L GTF3C2 GTF3C3 GULP1 GYPC HAAO HADHA HADHB HAT1 HDAC4 HDLBP HEATR5B HECW2 HES6 HIBCH HJURP HK2 HNMT HNRNPA3 HNRNPLL HOXD1 HOXD10 HOXD11 HOXD12 HOXD13 HOXD3 HOXD4 HOXD8 HOXD9 HPCAL1 HS1BP3 HS6ST1 HSPD1 HSPE1 HSPE1-MOB4 HTR2B HTRA2 HYCC2 IAH1 ICA1L ICOS ID2 IDH1 IFIH1 IFT172 IFT54 IFT70A IGFBP2 IGFBP5 IHH IKZF2 IL18R1 IL18RAP IL1A IL1B IL1R1 IL1R2 IL1RN IL33R IL36A IL36B IL36G IL36R IL36RN IL37 IL38 ILKAP IMMT IMP4 ING5 INHA INHBB INO80B INO80D INPP1 INPP4A INPP5D INSIG2 IRS1 ITGA4 ITGA6 ITGAV ITGB1BP1 ITGB6 ITM2C ITPRID2 ITPRIPL1 ITSN2 IWS1 KANSL1L KANSL3 KCMF1 KCNE4 KCNF1 KCNG3 KCNH7 KCNIP3 KCNJ13 KCNJ3 KCNK12 KCNK3 KCNS3 KCTD18 KDM3A KHK KIDINS220 KIF1A KIF3C KIF5C KLF11 KLF7 KLHL23 KLHL29 KLHL30 KLHL41 KRCC1 KRTCAP3 KYNU LANCL1 LAPTM4A LBH LBX2 LCLAT1 LCT LDAH LGALSL LHCGR LIMS1 LIMS2 LIMS3 LIPT1 LMAN2L LNPK LONRF2 LOXL3 LPIN1 LRATD1 LRP1B LRP2 LRPPRC LRRFIP1 LRRTM1 LRRTM4 LTBP1 LY75 LY75-CD302 LYG1 LYG2 LYPD1 LYPD6 LYPD6B M1AP MAB21L4 MAL MALL MAP2 MAP3K19 MAP3K2 MAP3K20 MAP4K3 MAP4K4 MAPRE3 MARCO MARS2 MAT2A MATN3 MBD5 MBOAT2 MCEE MCFD2 MCM6 MDH1 MDH1B MEIS1 MEMO1 MERTK METAP1D METTL21A METTL5 METTL8 MFF MFSD2B MFSD6 MGAT4A MGAT5 MITD1 MLPH MMADHC MOB1A MOB4 MOGAT1 MOGS MORN2 MPHOSPH10 MPP4 MPV17 MREG MRPL19 MRPL30 MRPL33 MRPL35 MRPL44 MRPL53 MRPS5 MRPS9 MSGN1 MSH2 MSH6 MSTN MTA3 MTERF4 MTHFD2 MTIF2 MTLN MTX2 MXD1 MYCN MYL1 MYO1B MYO3B MYO7B MYT1L MZT2A MZT2B NAB1 NABP1 NAGK NAT8 NBAS NBEAL1 NCAPH NCK2 NCKAP1 NCKAP5 NCOA1 NDUFA10 NDUFAF7 NDUFB3 NDUFS1 NEB NEMP2 NEU2 NEU4 NEURL3 NEUROD1 NFE2L2 NFU1 NGEF NHEJ1 NIF3L1 NIFK NLRC4 NMI NMS NMUR1 NOL10 NOP58 NOSTRIN NOTO NPAS2 NPHP1 NPPC NR4A2 NRBP1 NRP2 NRXN1 NT5C1B NT5C1B-RDH14 NTSR2 NUCLEOLIN NUP35 NXPH2 NYAP2 OBSL1 ODC1 OLA1 OR6B2 OR6B3 ORC2 ORC4 ORMDL1 OSBPL6 OSGEPL1 OSR1 OST4 OTOF OTOS OTX1 OXER1 PAIP2B PAPOLG PARD3B PASK PAX3 PAX8 PCARE PCBP1 PCGF1 PCYOX1 PDCD1 PDCL3 PDE11A PDE1A PDE6D PDIA6 PDK1 PECR PELI1 PER2 PEX13 PFN4 PGAP1 PHOSPHO2 PHOSPHO2-KLHL23 PID1 PIGF PIKFYVE PJVK PKDCC PKP4 PLA2R1 PLB1 PLCD4 PLCL1 PLEK PLEKHA3 PLEKHB2 PLEKHH2 PLEKHM3 PLGLB1 PLGLB2 PMS1 PNKD PNO1 PNPT1 POLE4 POLR1A POLR1B POLR2D POMC POTEE POTEF POU3F3 PPIG PPIL3 PPM1B PPM1G PPP1CB PPP1R1C PPP1R21 PPP1R7 PPP3R1 PPP4R3B PRADC1 PREB PREPL PRKAG3 PRKCE PRKD3 PRKRA PRLH PROC PROKR1 PROM2 PRPF40A PRR21 PRR30 PRSS56 PSD4 PSMD1 PSMD14 PSME4 PTCD3 PTH2R PTMA PTPN18 PTPN4 PTPRN PTRHD1 PUM2 PUS10 PXDN QPCT QTMAN R3HDM1 RAB10 RAB11FIP5 RAB17 RAB1A RAB3GAP1 RAB6C RAB6D RABL2A RAD51AP2 RALB RAMP1 RANBP2 RAPGEF4 RAPH1 RASGRP3 RBKS RBM43 RBM44 RBM45 RBMS1 RDH14 REEP1 REG1A REG1B REG3A REG3G REL RESP18 RETREG2 RETSAT REV1 RFTN2 RFX8 RGPD1 RGPD2 RGPD3 RGPD4 RGPD5 RGPD6 RGPD8 RHBDD1 RHOB RHOQ RIF1 RMDN2 RMND5A RNASEH1 RND3 RNF103 RNF103-CHMP3 RNF144A RNF149 RNF181 RNF25 RNPEPL1 ROCK2 RPE RPIA RPL31 RPL37A RPRM RPS27A RPS7 RRM2 RSAD2 RTKN RTN4 RUFY4 SAG SANBR SAP130 SATB2 SCG2 SCLY SCN1A SCN2A SCN3A SCN7A SCN9A SCRN3 SCTR SDC1 SELENOI SEMA4C SEMA4F SERPINE2 SERTAD2 SESTD1 SF3B1 SF3B6 SFT2D3 SFTPB SFXN5 SGO2 SGPP2 SH2D6 SH3BP4 SH3RF3 SH3YL1 SIX2 SIX3 SLC11A1 SLC16A14 SLC19A3 SLC1A4 SLC20A1 SLC23A3 SLC25A12 SLC30A3 SLC30A6 SLC35F5 SLC35F6 SLC38A11 SLC39A10 SLC3A1 SLC40A1 SLC4A10 SLC4A1AP SLC4A3 SLC4A5 SLC5A6 SLC5A7 SLC66A3 SLC67A2 SLC8A1 SLC9A2 SLC9A4 SMARCAL1 SMC6 SMPD4 SMYD1 SMYD5 SNED1 SNORC SNRNP200 SNRNP27 SNRPG SNTG2 SNX17 SOCS5 SOS1 SOWAHC SOX11 SP100 SP110 SP140 SP140L SP3 SP5 SP9 SPAG16 SPAST SPATA3 SPATA31H1 SPATS2L SPC25 SPDYA SPEG SPHKAP SPMIP9 SPOPL SPP2 SPR SPRED2 SPTBN1 SRBD1 SRD5A2 SRSF7 SSB ST3GAL5 ST6GAL2 STAM2 STAMBP STARD7 STAT1 STAT4 STEAP3 STK11IP STK16 STK17B STK25 STK36 STK39 STON1 STON1-GTF2A1L STPG4 STRADB STRN SUCLG1 SULT1C2 SULT1C3 SULT1C4 SULT6B1 SUMO1 SUPT7L TACR1 TAF1B TANC1 TANK TBC1D8 TBR1 TCF23 TCF7L1 TEKT4 TET3 TEX261 TEX44 TFCP2L1 TFPI TGFA TGFBRAP1 TGOLN2 THADA THAP4 THNSL2 THSD7B THUMPD2 TIA1 TIGD1 TIMCC TLK1 TLX2 TM4SF20 TMBIM1 TMEFF2 TMEM127 TMEM131 TMEM150A TMEM163 TMEM169 TMEM17 TMEM177 TMEM178A TMEM18 TMEM182 TMEM185B TMEM198 TMEM214 TMEM237 TMEM37 TMEM87B TMSB10 TNFAIP6 TNP1 TNS1 TOGARAM2 TP53I3 TPO TPRKB TRABD2A TRAK2 TRAPPC12 TRIB2 TRIM43 TRIM43B TRIM54 TRIP12 TRMT61B TRPM8 TSGA10 TSLIG2 TSLIG3A TSN TSPYL6 TTC21B TTC27 TTC31 TTC32 TTC7A TTL TTLL4 TTN TUBA3D TUBA3E TUBA4A TUBA4B TWIST2 TXNDC9 TYW5 UBE2E3 UBE2F UBR3 UBXN2A UBXN4 UCN UGGT1 UGP2 UGT1A1 UGT1A10 UGT1A3 UGT1A4 UGT1A5 UGT1A6 UGT1A7 UGT1A8 UGT1A9 UNC50 UNC80 UPP2 USP34 USP37 USP39 USP40 UXS1 VAMP5 VAMP8 VAX2 VIL1 VIT VMA22 VPS54 VRK2 VSNL1 VWA3B VWC2L WBP1 WDCP WDFY1 WDPCP WDR12 WDR33 WDR35 WDR43 WDR54 WDR75 WDSUB1 WIPF1 WNT10A WNT6 XDH XIRP2 XPO1 XRCC5 YIPF4 YPEL5 YWHAQ ZAP70 ZC3H15 ZC3H6 ZC3H8 ZDBF2 ZEB2 ZFAND2B ZFP36L2 ZNF142 ZNF2 ZNF385B ZNF512 ZNF513 ZNF514 ZNF638 ZNF804A ZNG1B ZRANB3 ZSWIM2
Column: ADVS-8-2001978-s004.xlsx-CNV-dels-2p11_1
Caption: q < 0.25 revealed 14 focal amplifications and 28 focal deletions (Figure S2, Table **S4**)  Supporting Table 4  Click here for additional data file

Genes (1348): A1BG ABCA7 ABHD17A ABHD8 ACER1 ACP4 ACP5 ACP7 ACSBG2 ACTL9 ACTMAP ACTN4 ADAMTS10 ADAMTSL5 ADAT3 ADGRE1 ADGRE2 ADGRE3 ADGRL1 ADM5 AKAP8 AKAP8L AKT1S1 AKT2 ALDH16A1 ALKBH6 ALKBH7 AMH ANGPTL4 ANGPTL6 ANGPTL8 ANKLE1 ANKRD24 ANKRD27 ANO8 AP1M1 AP1M2 AP2A1 AP2S1 AP3D1 APBA3 APC2 APLP1 APOC1 APOC2 APOC4 APOE ARHGAP33 ARHGAP35 ARHGAP45 ARHGEF1 ARHGEF18 ARID3A ARMC6 ARRDC2 ARRDC5 ASF1B ASPDH ATCAY ATF5 ATG4D ATP13A1 ATP1A3 ATP4A ATP5F1D ATP8B3 AURKC AXL AZU1 B3GNT3 B3GNT8 B9D2 BABAM1 BAX BBC3 BCAM BCAT2 BCKDHA BCL2L12 BCL3 BEST2 BICRA BLOC1S3 BLVRB BORCS8 BORCS8-MEF2B BRD4 BRME1 BRSK1 BSG BSPH1 BST2 BTBD2 C19orf12 C19orf18 C19orf25 C19orf33 C19orf38 C19orf44 C19orf47 C19orf53 C19orf73 C19orf81 C2CD4C C3 C5AR1 C5AR2 CA11 CABP5 CACNA1A CACNG6 CACNG7 CACNG8 CACTIN CADM4 CALM3 CALR CALR3 CAMSAP3 CAPN12 CAPNS1 CAPS CARD8 CARM1 CASP14 CATSPERD CATSPERG CBARP CBLC CC2D1A CCDC106 CCDC124 CCDC159 CCDC61 CCDC8 CCDC9 CCDC97 CCL25 CCNE1 CCNP CD177 CD209 CD22 CD320 CD33 CD37 CD70 CD79A CDC34 CDC37 CDC42EP5 CDKN2D CEACAM1 CEACAM16 CEACAM18 CEACAM19 CEACAM20 CEACAM21 CEACAM3 CEACAM4 CEACAM5 CEACAM6 CEACAM7 CEACAM8 CEBPA CEBPG CELF5 CEP89 CERS1 CERS4 CFD CGB1 CGB2 CGB5 CGB7 CGB8 CHAF1A CHERP CHMP2A CHST8 CIB3 CIC CILP2 CIMAP1D CIRBP CKM CLASRP CLC CLDND2 CLEC11A CLEC17A CLEC4G CLEC4M CLIP3 CLPP CLPTM1 CNFN CNN1 CNN2 CNOT3 COL5A3 COLGALT1 COMP COPE COQ8B COX6B1 COX6B2 COX7A1 CPAMD8 CPT1C CRB3 CREB3L3 CRLF1 CRTC1 CRX CSNK1G2 CTU1 CTXN1 CXCL17 CYP2A13 CYP2A6 CYP2A7 CYP2B6 CYP2F1 CYP2S1 CYP4F11 CYP4F12 CYP4F2 CYP4F22 CYP4F3 CYP4F8 CYTH2 DACT3 DAND5 DAPK3 DAZAP1 DBP DCAF15 DDA1 DDX39A DDX49 DEDD2 DENND1C DHDH DHPS DHX34 DIRAS1 DKKL1 DLL3 DMAC2 DMKN DMPK DMRTC2 DMWD DNAAF3 DNAJB1 DNASE2 DNM2 DNMT1 DOCK6 DOHH DOT1L DPF1 DPP9 DPRX DPY19L3 DUS3L DUXA DYRK1B EBI3 ECH1 ECSIT EEF2 EFNA2 EGLN2 EHD2 EID2 EID2B EIF3G EIF3K ELANE ELAVL1 ELAVL3 ELL ELOF1 ELSPBP1 EMC10 EML2 EMP3 EPHX3 EPN1 EPOR EPS15L1 EPS8L1 ERCC1 ERCC2 ERF ERICH4 ERVV-1 ERVV-2 ETFB ETHE1 ETV2 EVI5L EXOC3L2 EXOSC5 F2RL3 FAAP24 FAM174C FAM187B FAM32A FARSA FBL FBN3 FBXL12 FBXO17 FBXO27 FBXO46 FBXW9 FCAR FCER2 FCGBP FCGRT FCHO1 FDX2 FEM1A FFAR1 FFAR2 FFAR3 FGF21 FGF22 FIZ1 FKBP8 FKRP FLT3LG FOSB FOXA3 FPR1 FPR2 FPR3 FSD1 FSTL3 FTL FUT1 FUT2 FUT3 FUT5 FUT6 FUZ FXYD1 FXYD3 FXYD5 FXYD7 FZR1 GADD45B GADD45GIP1 GALP GAMT GAPDHS GARIN5A GARIN5B GARRE1 GATAD2A GCDH GDF1 GDF15 GEMIN7 GET3 GGN GIPC1 GIPC3 GIPR GMFG GMIP GNA11 GNA15 GNG7 GNG8 GP6 GPATCH1 GPI GPR108 GPR32 GPR4 GPX4 GRAMD1A GRIK5 GRIN2D GRIN3B GRWD1 GSK3A GTF2F1 GTPBP3 GYS1 GZMM HACL2 HAMP HAPLN4 HAS1 HAUS5 HAUS8 HCN2 HCST HDGFL2 HIF3A HIPK4 HMG20B HNRNPL HNRNPM HNRNPUL1 HOMER3 HOOK2 HPN HRC HSD11B1L HSD17B14 HSH2D HSPB6 HSPBP1 ICAM1 ICAM3 ICAM4 ICAM5 IER2 IFI30 IFNL1 IFNL2 IFNL3 IGFL1 IGFL2 IGFL3 IGFL4 IGFLR1 IGLON5 IGSF23 IL11 IL12RB1 IL27RA IL4I1 ILF3 INAFM1 INSL3 INSR IQCN IRF2BP1 IRF3 IRGC IRGQ ISOC2 ISYNA1 ITPKC IZUMO1 IZUMO2 IZUMO4 JAK3 JOSD2 JSRP1 JUNB JUND KANK2 KANK3 KASH5 KCNA7 KCNC3 KCNJ14 KCNK6 KCNN1 KCNN4 KCTD15 KDELR1 KDM4B KEAP1 KHSRP KIR2DL1 KIR2DL3 KIR2DL4 KIR2DS4 KIR3DL1 KIR3DL2 KIR3DL3 KIRREL2 KISS1R KLC3 KLF1 KLF16 KLF2 KLHL26 KLK1 KLK10 KLK11 KLK12 KLK13 KLK14 KLK15 KLK2 KLK3 KLK4 KLK5 KLK6 KLK7 KLK8 KLK9 KMT5C KPTN KRI1 KRTDAP KXD1 LAIR1 LAIR2 LDLR LENG1 LENG8 LENG9 LEUTX LGALS13 LGALS14 LGALS16 LGALS4 LGALS7 LGALS7B LGI4 LHB LIG1 LILRA1 LILRA2 LILRA3 LILRA4 LILRA5 LILRA6 LILRB1 LILRB2 LILRB3 LILRB4 LILRB5 LIM2 LIN37 LIN7B LINGO3 LIPE LMNB2 LMTK3 LONP1 LPAR2 LRFN1 LRFN3 LRG1 LRP3 LRRC25 LRRC4B LRRC8E LSM14A LSM4 LSM7 LSR LTBP4 LYL1 LYPD3 LYPD4 LYPD5 MADCAM1 MAG MAMSTR MAN2B1 MAP1S MAP2K2 MAP2K7 MAP3K10 MAP4K1 MARK4 MAST1 MAST3 MATK MAU2 MBD3 MBD3L1 MBD3L2 MBD3L3 MBD3L4 MBD3L5 MBOAT7 MCEMP1 MCOLN1 MED16 MED25 MED26 MED29 MEF2B MEGF8 MEIS3 MEX3D MFSD12 MIA MICOS13 MIDN MIER2 MISP MKNK2 MLLT1 MOB3A MPND MPV17L2 MRI1 MRPL34 MRPL4 MRPL54 MRPS12 MUC16 MVB12A MYADM MYBPC2 MYDGF MYH14 MYO1F MYO9B MYPOP MZF1 NACC1 NANOS2 NANOS3 NAPA NAPSA NAT14 NCAN NCCRP1 NCLN NCR1 NDUFA11 NDUFA13 NDUFA3 NDUFA7 NDUFB7 NDUFS7 NECTIN2 NFIC NFIX NFKBIB NFKBID NIBAN3 NKG7 NKPD1 NLRP11 NLRP12 NLRP13 NLRP2 NLRP4 NLRP5 NLRP7 NLRP8 NLRP9 NMRK2 NOP53 NOSIP NOTCH3 NOVA2 NPAS1 NPHS1 NR1H2 NR2C2AP NR2F6 NRTN NTF4 NTN5 NUCB1 NUDT19 NUMBL NUP62 NWD1 NXNL1 OAZ1 OCEL1 ODAD1 ODAD3 OLFM2 ONECUT3 OPA3 OR10H1 OR10H2 OR10H3 OR10H4 OR10H5 OR1I1 OR1M1 OR2Z1 OR4F17 OR7A10 OR7A17 OR7A5 OR7C1 OR7C2 OR7D2 OR7D4 OR7E24 OR7G1 OR7G2 OR7G3 OSCAR P2RY11 PAF1 PAFAH1B3 PAK4 PALM PALM3 PBX4 PCP2 PCSK4 PDCD2L PDCD5 PDE4A PDE4C PEAK3 PEG3 PEPD PET100 PEX11G PGLS PGLYRP1 PGLYRP2 PGPEP1 PHLDB3 PIAS4 PIH1D1 PIK3R2 PIN1 PIP5K1C PKN1 PLA2G4C PLAUR PLD3 PLEKHA4 PLEKHF1 PLEKHG2 PLEKHJ1 PLIN3 PLIN4 PLIN5 PLK5 PLPP2 PLPPR2 PLPPR3 PLVAP PNKP PNMA8A PNMA8B PNPLA6 PODNL1 POLD1 POLR1G POLR2E POLR2I POLRMT POP4 POU2F2 PPAN PPAN-P2RY11 PPFIA3 PPM1N PPP1R12C PPP1R13L PPP1R14A PPP1R15A PPP1R37 PPP2R1A PPP5C PPP6R1 PRAM1 PRDX2 PRKACA PRKCG PRKCSH PRKD2 PRMT1 PRODH2 PROSER3 PRPF31 PRR12 PRR19 PRR22 PRRG2 PRSS57 PRTN3 PRX PSENEN PSG1 PSG11 PSG2 PSG3 PSG4 PSG5 PSG6 PSG7 PSG8 PSG9 PSMC4 PSMD8 PSPN PTBP1 PTGER1 PTGIR PTH2 PTOV1 PTPRH PTPRS PVR QPCTL QTRT1 R3HDM4 RAB11B RAB3A RAB3D RAB4B RAB8A RABAC1 RAD23A RANBP3 RASAL3 RASGRP4 RASIP1 RAVER1 RAX2 RBM42 RCN3 RDH13 RDH8 REEP6 RELB RETN REX1BD REXO1 RFPL4A RFX1 RFX2 RFXANK RGL3 RGS9BP RHPN2 RINL RLN3 RNASEH2A RNF126 RPL13A RPL18 RPL18A RPL28 RPL36 RPS11 RPS15 RPS16 RPS19 RPS28 RPS5 RPS9 RPSA2 RRAS RSPH6A RTBDN RTN2 RUVBL2 RYR1 S1PR2 S1PR4 S1PR5 SACK1E SAE1 SAFB SAFB2 SAMD1 SAMD4B SARS2 SAXO5 SBK2 SBK3 SBNO2 SBSN SCAF1 SCAMP4 SCGB2B2 SCN1B SDHAF1 SELENOV SELENOW SEMA6B SERTAD1 SERTAD3 SF3A2 SGTA SH2D3A SH3GL1 SHANK1 SHC2 SHD SHFL SHISA7 SHKBP1 SIGLEC10 SIGLEC11 SIGLEC12 SIGLEC14 SIGLEC16 SIGLEC5 SIGLEC6 SIGLEC7 SIGLEC8 SIGLEC9 SIGLECL1 SIN3B SIPA1L3 SIRT2 SIRT6 SIX5 SLC17A7 SLC1A5 SLC1A6 SLC25A23 SLC25A41 SLC25A42 SLC27A1 SLC27A5 SLC35E1 SLC39A3 SLC44A2 SLC5A5 SLC6A16 SLC7A10 SLC7A9 SLC8A2 SMARCA4 SMG9 SMIM24 SMIM7 SNAPC2 SNRNP70 SNRPA SNRPD2 SPACA4 SPACA6 SPC24 SPHK2 SPIB SPINT2 SPMAP2 SPPL2B SPRED3 SPTBN4 SRRM5 SSBP4 SSC5D STAP2 STK11 STRN4 STX10 STXBP2 SUGP1 SUGP2 SULT2A1 SULT2B1 SUPT5H SWSAP1 SYCE2 SYCN SYDE1 SYMPK SYNE4 SYNGR4 SYT3 SYT5 TARM1 TBC1D17 TBCB TBXA2R TCF3 TDRD12 TEAD2 TECR TEKTIP1 TEKTL1 TEX101 TFPT TGFB1 THAP8 THOP1 TICAM1 TIMM13 TIMM29 TIMM44 TIMM50 TINCR TIPE1 TJP3 TLE2 TLE5 TLE6 TM6SF2 TMC4 TMED1 TMEM143 TMEM145 TMEM147 TMEM150B TMEM160 TMEM161A TMEM190 TMEM205 TMEM221 TMEM238 TMEM259 TMEM38A TMEM59L TMEM86B TMEM91 TMIGD2 TMPRSS9 TNFSF14 TNFSF9 TNNI3 TNNT1 TNPO2 TOMM40 TPGS1 TPM4 TPRX1 TRAPPC5 TRAPPC6A TRIM28 TRIP10 TRIR TRMT1 TRPM4 TSEN34 TSHZ3 TSKS TSLIG3C TSPAN16 TSSK6 TTC9B TTYH1 TUBB4A TULP2 TYK2 TYROBP U2AF1L4 U2AF2 UBA2 UBA52 UBE2M UBE2S UBL5 UBXN6 UHRF1 UNC13A UPF1 UPK1A UQCR11 UQCRFS1 URI1 USE1 USF2 USHBP1 USP29 VASP VAV1 VMAC VN1R1 VN1R2 VN1R4 VRK3 VSIG10L VSTM1 VSTM2B WDR18 WDR62 WDR83 WDR83OS WDR87 WDR88 WIZ WTIP XAB2 XRCC1 YIF1B YIPF2 YJEFN3 YJU2 YJU2B ZBTB32 ZBTB45 ZBTB7A ZC3H4 ZFP14 ZFP28 ZFP30 ZFP36 ZFP82 ZFR2 ZGLP1 ZIK1 ZIM2 ZIM3 ZNF100 ZNF101 ZNF112 ZNF114 ZNF121 ZNF132 ZNF134 ZNF135 ZNF136 ZNF14 ZNF146 ZNF154 ZNF155 ZNF160 ZNF17 ZNF175 ZNF177 ZNF180 ZNF181 ZNF20 ZNF208 ZNF211 ZNF221 ZNF222 ZNF223 ZNF224 ZNF225 ZNF226 ZNF227 ZNF229 ZNF230 ZNF233 ZNF234 ZNF235 ZNF253 ZNF254 ZNF256 ZNF257 ZNF260 ZNF264 ZNF266 ZNF274 ZNF28 ZNF283 ZNF284 ZNF285 ZNF296 ZNF30 ZNF302 ZNF304 ZNF317 ZNF320 ZNF324 ZNF324B ZNF329 ZNF331 ZNF333 ZNF345 ZNF347 ZNF350 ZNF358 ZNF382 ZNF383 ZNF404 ZNF414 ZNF415 ZNF416 ZNF417 ZNF418 ZNF419 ZNF420 ZNF426 ZNF428 ZNF429 ZNF43 ZNF430 ZNF431 ZNF432 ZNF433 ZNF439 ZNF44 ZNF440 ZNF441 ZNF442 ZNF443 ZNF444 ZNF446 ZNF45 ZNF460 ZNF461 ZNF468 ZNF470 ZNF471 ZNF473 ZNF480 ZNF486 ZNF490 ZNF491 ZNF492 ZNF493 ZNF497 ZNF506 ZNF507 ZNF524 ZNF525 ZNF526 ZNF527 ZNF528 ZNF529 ZNF530 ZNF534 ZNF536 ZNF540 ZNF541 ZNF543 ZNF544 ZNF546 ZNF547 ZNF548 ZNF549 ZNF550 ZNF551 ZNF552 ZNF554 ZNF555 ZNF556 ZNF557 ZNF558 ZNF559 ZNF559-ZNF177 ZNF560 ZNF561 ZNF562 ZNF563 ZNF564 ZNF565 ZNF566 ZNF567 ZNF568 ZNF569 ZNF57 ZNF570 ZNF571 ZNF573 ZNF574 ZNF575 ZNF576 ZNF577 ZNF578 ZNF579 ZNF580 ZNF581 ZNF582 ZNF583 ZNF584 ZNF585A ZNF585B ZNF586 ZNF587 ZNF587B ZNF599 ZNF600 ZNF606 ZNF607 ZNF610 ZNF611 ZNF613 ZNF614 ZNF615 ZNF616 ZNF625 ZNF626 ZNF627 ZNF628 ZNF649 ZNF653 ZNF665 ZNF667 ZNF671 ZNF675 ZNF676 ZNF677 ZNF681 ZNF682 ZNF69 ZNF699 ZNF700 ZNF701 ZNF708 ZNF709 ZNF71 ZNF714 ZNF724 ZNF726 ZNF729 ZNF737 ZNF738 ZNF749 ZNF761 ZNF763 ZNF765 ZNF766 ZNF77 ZNF772 ZNF773 ZNF776 ZNF780A ZNF780B ZNF784 ZNF787 ZNF790 ZNF791 ZNF792 ZNF793 ZNF799 ZNF8 ZNF805 ZNF808 ZNF813 ZNF814 ZNF816 ZNF816-ZNF321P ZNF823 ZNF829 ZNF83 ZNF835 ZNF836 ZNF837 ZNF841 ZNF844 ZNF845 ZNF846 ZNF85 ZNF850 ZNF865 ZNF875 ZNF878 ZNF880 ZNF90 ZNF91 ZNF93 ZNF98 ZNF99 ZNRF4 ZSCAN1 ZSCAN18 ZSCAN22 ZSCAN4 ZSCAN5A ZSCAN5B ZSWIM4
Column: ADVS-8-2001978-s004.xlsx-CNV-dels-19p12
Caption: q < 0.25 revealed 14 focal amplifications and 28 focal deletions (Figure S2, Table **S4**)  Supporting Table 4  Click here for additional data file

Paper: PMC8132153 (part 2 of 3)
